Paper: PMC12329054
Source: Rummagene, which extracts columns of genes from supplementary tables. Genes are given as human symbols even where the study used another organism, and not in the table's order.

Column: jvs-26-e48-s001.xls-Supplementary_Table_1-Supplementary_Table_1_OMIA-listed_mendelian_trait_variants_in_breed_dogs_used_in_this_study
Genes (143): MT-CYB, DVL2, CLN6, SLC6A5, HEXB, BMP3, SLC27A4, NSDHL, CLN8, NEB, AKNA, PLP1, COL9A3, COL5A1, NHEJ1, COL11A2, DMD, PLA2G6, ADAMTSL2, MITF, ATP13A2, NDRG1, SUV39H2, SOD1, MLPH, TBXT, ENAM, ASIP, FLCN, F7, EDA, SGK3, BBS4, DNM1, BEST1, RAG1, ANLN, MC1R, ACP4, GFAP, INPP5E, COL4A4, TPO, ITGB2, RBP4, FAM161A, TNXB, PDE6B, MERTK, CAT, ABCA4, BTBD17, SACK1G, TECPR2, ADAMTS10, KIT, ARSB, ADAMTS2, ATG4D, MFSD12, MKLN1, CUBN, CLN5, NME5, CHRNE, CLCN1, SLC2A9, ADAMTS20, VPS11, MTBP, ARHGEF10, KLKB1, SEL1L, CYP1A2, DIRAS1, HCRTR2, ALPL, CTSD, FGF5, ANO6, MYO7A, ASPRV1, RHO, PLEC, PKD1, GAA, FGF4, ACADVL, NAPEPLD, GUSB, SLC3A1, SLC37A2, VWF, SIX6, SGCD, BRAF, EXT2, ATP7A, SLC45A2, SCN8A, DLX6, F8, SLC5A5, PKP1, GP9, COL1A2, AGXT, ATP1B2, ARSG, SAG, COL4A5, IQCB1, CYB5R3, COL2A1, RAB24, CCDC39, OCA2, NIPAL4, RALY, F9, IDUA, ATF2, CNGB3, ATP7B, FAM20C, SNX14, COL7A1, SERPINH1, TTC8, TSEN54, PIGN, GJA9, HSD17B3, HES7, PPT1, ADAMTS17, HEXA, PTPRQ, TYRP1, PRCD, NECAP1, ADAMTS3, MANBA
